Source: Rummagene, which extracts columns of genes from supplementary tables. Genes are given as human symbols even where the study used another organism, and not in the table's order.

Genes (21): MYB, NT5C2, NKX2-1, LYL1, TAL2, CDKN2A, TLX1, STAT5B, CDKN2B, TAL1, TLX3, NKX2-5, NKX2-4, LMO2, PTPN2, PHIP, LEF1, NRAS, PTEN, BCL11B, NOTCH1
Column: EMMM-12-e12104-s012.xlsx-Dataset_EV10-Dataset_EV10_Mutational_profiles_of_19_pediatric_T-ALL_patients
Caption: one patient with a heterozygous CDKN2A deletion, respectively (data not available for two patients; **Dataset EV10**)  Dataset EV10  Click here for additional data file

Paper: PMC7507092
